Paper: PMC8864914
Source: Rummagene, which extracts columns of genes from supplementary tables. Genes are given as human symbols even where the study used another organism, and not in the table's order.

Column: 12876_2022_Article_2152.nxml--Variables
Caption: of TCGA cohort (Table 3) suggested that high expression of CDK1 (adjusted HR = 1.5**4**)  Relationship between CDK gene expression and HCC prognosis in GSE14520 cohortNo. of eventsCDK1LowHighCDK3CDK4CDK6
Genes (5): KRT4, CDK1, CDK2, CDK3, CDK6
